Paper: PMC12764167 (part 2 of 4)
Source: Rummagene, which extracts columns of genes from supplementary tables. Genes are given as human symbols even where the study used another organism, and not in the table's order.

Column: 12944_2025_2797_MOESM2_ESM.xlsx-Table_S26-Genes_mapped_to_candidate_SNPs_within_loci_conjunctionally_associated_with_ASD_and_HDL-C; 12944_2025_2797_MOESM2_ESM.xlsx-Table_S26-Unnamed_1
Genes (55): ACBD4, ACVR1, ADGRB1, AMFR, ARHGAP27, ARL17A, ARL17B, ARSG, ATXN1, BBS2, BPTF, C17orf58, CADPS, CCDC148, CCDC43, CES5A, CRHR1, DBF4B, DCAKD, DNAAF19, EFCAB13, EFTUD2, ERMN, FAM187A, FMNL1, FZD2, GFAP, GJC1, HEXIM1, HEXIM2, HIGD1B, KANSL1, KPNA2, LRRC37A, LRRC37A2, MAPT, MARCHF7, MT1F, MT1X, MT2A, MYL4, NMT1, NSF, NUDT21, OGFOD1, PKP4, PLEKHM1, SPATA32, SPPL2C, STH, TBKBP1, UPP2, WDSUB1, WNT3, WNT9B

Column: 12944_2025_2797_MOESM2_ESM.xlsx-Table_S26-Unnamed_8
Genes (56): ACBD4, ACVR1, ADGRB1, AMFR, ARHGAP27, ARL17A, ARL17B, ARSG, ATXN1, BBS2, BPTF, C17orf58, CADPS, CCDC148, CCDC43, CES5A, CRHR1, DBF4B, DCAKD, DNAAF19, EFCAB13, EFTUD2, ERMN, FAM187A, FMNL1, FNDC3A, FZD2, GFAP, GJC1, HEXIM1, HEXIM2, HIGD1B, KANSL1, KPNA2, LRRC37A, LRRC37A2, MAPT, MARCHF7, MT1F, MT1X, MT2A, MYL4, NMT1, NSF, NUDT21, OGFOD1, PKP4, PLEKHM1, SPATA32, SPPL2C, STH, TBKBP1, UPP2, WDSUB1, WNT3, WNT9B

Column: 12944_2025_2797_MOESM2_ESM.xlsx-Table_S27-Genes_mapped_to_candidate_SNPs_within_loci_conjunctionally_associated_with_BP_and_HDL-C
Genes (898): A3GALT2, ABCB5, ABCC5, ABCF3, ABHD14B, ABHD15, ABLIM1, ACAD10, ACKR5, ACO2, ACP2, ACSS2, ADAM10, ADAMTSL3, ADAMTSL4, ADAP1, ADCK2, ADCY2, AGAP2, AGK, AHCY, AHSG, AK2, AK5, AKAP13, ALAS1, ALDH1A1, ALDH2, ALDOA, ALG3, ALPK3, AMBRA1, AMT, ANKRD13B, ANKRD24, ANKRD6, ANP32E, ANXA1, AP2B1, AP2M1, AP5B1, APEH, APH1A, APOA1, APOA4, APOA5, APOB, APOC3, APOF, ARFGAP2, ARHGAP1, ARHGAP9, ARID1B, ARL2, ARL5C, ARNT, ARPC3, ASB16, ASPHD1, ATAD5, ATCAY, ATF4, ATG13, ATG7, ATL3, ATOX1, ATP23, ATP2A1, ATP5F1B, ATP6V0A2, ATP6V1C1, ATXN2L, AVIL, AZIN1, AZIN2, B3GAT3, B4GAT1, BABAM2, BACH2, BAD, BANF1, BAP1, BAZ2A, BEST1, BICRA, BLMH, BLOC1S1, BLOC1S2, BMAL1, BNC2, BOLA2, BRAF, BRD3, BRMS1, BSDC1, BUD13, C12orf43, C12orf76, C17orf67, C1QTNF4, C1orf105, C1orf54, C1orf56, C2orf80, C3orf18, CA14, CABLES2, CABP1, CACNA2D2, CADM2, CADPS, CALCB, CALHM6, CAMKK2, CAND2, CAPN1, CASC3, CASTOR1, CATSPER1, CATSPERZ, CCDC134, CCDC186, CCDC43, CCDC63, CCDC85B, CCDC88B, CCDC92, CCNB2, CCNDBP1, CCNYL1, CCR7, CDAN1, CDC27, CDC42BPG, CDC42SE1, CDC6, CDCA7L, CDIPT, CDK12, CENPM, CFAP90, CFL1, CHLSN, CHMP4B, CHRM4, CHRNA9, CHST12, CHUK, CIART, CKMT1A, CLCN2, CLDN20, CLHC1, CMTR2, CNIH2, CNP, CNPY2, COL10A1, COPB1, COPRS, COQ5, CORO1A, CORO6, COX15, COX19, COX6A1, COXFA4L2, CPD, CPNE1, CPS1, CREB1, CREB3L1, CRLF3, CRY2, CS, CSDC2, CSF3, CSKMT, CSMD1, CSNK1G2, CSTPP1, CTDP1, CTSF, CTSK, CTSS, CTSW, CWF19L1, CYP2R1, CYP46A1, DAGLA, DAND5, DCDC2B, DCTN2, DCTPP1, DDB2, DDIT3, DDX55, DEGS2, DENND11, DEPDC5, DESI1, DGKA, DGKE, DGKG, DGKZ, DHODH, DHX34, DIRAS1, DNAAF5, DNAH1, DNAJB11, DNAJB4, DNAJB7, DNAJB9, DNAJC4, DNASE2, DNM3, DOCK2, DRAP1, DRG1, DSE, DTNBP1, DUSP18, DVL3, DYNLL1, DYTN, ECE2, ECM1, EDEM2, EEF1A2, EEF1AKMT3, EEF1G, EFCAB13, EFCAB5, EFEMP2, EHD4, EIF2B5, EIF2S2, EIF4A2, EIF4ENIF1, EIF4G1, EIF6, ELL, EML1, EML3, EML6, EPM2AIP1, ERBB2, ERLIN1, ESRRA, ESYT1, ETV5, EVI2A, EVI2B, EXOC1, F2, FADS1, FADS2, FADS3, FAM131A, FAM171A2, FAM180B, FAM216A, FAM229A, FAM89B, FASTKD3, FAU, FBRS, FBXO7, FCGR1A, FEN1, FERMT3, FES, FHIP2A, FHOD3, FIBP, FKBP10, FKBP14, FKBP2, FNDC5, FOSL1, FOSL2, FRMD8, FTH1, FTL, FURIN, G6PC3, GABPB2, GADD45GIP1, GAL3ST3, GAREM1, GARS1, GAST, GATC, GBGT1, GCDH, GCOM1, GDF15, GDPD3, GET4, GGT7, GIT1, GIT2, GJD3, GLI1, GLS2, GLT8D1, GLTP, GLYCTK, GMPPB, GNAI2, GNG7, GNL3, GOLGA4, GOLGA6L4, GOLPH3L, GOSR1, GPATCH8, GPER1, GPHA2, GPN1, GPN3, GPR137, GPR146, GRN, GSDMA, GSDMB, GSS, H2BC18, H3C13, H3C14, H3C15, HARBI1, HAUS2, HDDC3, HEMK1, HIF1AN, HIGD1B, HIRIP3, HLF, HMG20B, HNF1A, HOOK2, HOXB2, HP, HPCA, HROB, HSBP1L1, HSD17B6, HVCN1, HYAL1, HYAL2, HYAL3, IER2, IFI30, IFRD2, IGFBP2, IKZF3, IL23A, INAFM1, INCENP, INHBC, INHBE, INKA1, INO80E, INPP4B, INPP5J, INSC, INSYN1, IPCEF1, IQCC, IQCF1, ITCH, ITGA4, ITGA7, ITGA9, ITGB3, ITIH1, ITIH3, ITIH4, JSRP1, KAT5, KAZALD1, KBTBD4, KCNC1, KCNG2, KCNK4, KCNK7, KCTD13, KCTD16, KHK, KIF22, KIT, KLC2, KLF10, KLHL5, KMT2E, KPNA6, KPNB1, KPTN, KRTCAP3, L3MBTL2, LAMA5, LANCL1, LARS1, LBHD1, LCMT2, LDAH, LIAS, LIMK2, LRFN4, LRMDA, LRP1, LRRC10B, LRRC25, LRRC46, LRRC57, LRRFIP2, LSM7, LSMEM2, LYSMD1, LYZL4, LZTS2, MACROD1, MADD, MAN2A2, MAN2B1, MANF, MAP1LC3A, MAP3K11, MAPDA, MAPK3, MAPKAPK3, MAPKAPK5, MARS1, MAST1, MAZ, MBD6, MCCC1, MCHR1, MCL1, MDK, MDN1, MED24, MEI1, MEOX1, METTL1, METTL13, METTL21A, MEX3D, MFSD12, MICALL2, MIEF1, MIEN1, MIGA1, MINDY1, MINDY2, MIP, MKRN2OS, MLEC, MLH1, MMP24, MNS1, MON1A, MORC2, MORN3, MPP2, MRPL10, MRPL33, MRPL49, MRPS33, MSL1, MST1, MST1R, MTA2, MTFP1, MTIF2, MTMR11, MTRF1L, MTRFR, MTRR, MTURN, MTUS1, MUS81, MUSTN1, MVP, MYH7B, MYL4, MYL6, MYL6B, MYO1A, MYOD1, MYRF, MYZAP, NAA80, NAB2, NACA, NAGA, NAPA, NCOA6, NCOR2, NDUFA6, NDUFB2, NDUFB8, NEK4, NEMP1, NEO1, NEXN, NFAM1, NFIB, NFIX, NHSL3, NICN1, NISCH, NMB, NOP53, NPEPPS, NPIPB11, NPIPB12, NR1D1, NR1H3, NRBP1, NRCAM, NSRP1, NT5DC1, NT5DC2, NUCB2, NUCKS1, NUDT22, NUPR1, NXPH4, OASL, OAZ1, ORMDL3, OS9, OSBP2, OSBPL2, P2RX4, P2RX7, P3H4, PA2G4, PACRG, PACS1, PACSIN3, PAFAH1B2, PARL, PATZ1, PBRM1, PCLO, PDE3B, PDE8A, PDGFA, PDS5A, PDZD7, PELI3, PEX12, PGA5, PGAP3, PGPEP1, PHC2, PHETA1, PHETA2, PHF21A, PHF5A, PHF7, PHLPP2, PI4KB, PIGC, PIGK, PIGU, PIK3C2A, PIK3IP1, PIP4K2C, PIP5K1C, PISD, PKD2L1, PLA2G3, PLCB3, PLEKHA8, PLEKHJ1, PLEKHM3, PLEKHO1, PM20D1, PMM1, PNPLA8, PNPO, POC1A, POLA2, POLR2H, POLR2M, POLR3H, POP5, PPARG, PPDPF, PPIF, PPIL3, PPM1G, PPM1M, PPP1CB, PPP1CC, PPP1R14B, PPP4C, PPTC7, PRDX5, PRIM1, PRKN, PROCR, PRR14, PRR14L, PRR15, PRR15L, PRRT2, PRUNE1, PSMA1, PSMD2, PSMD3, PTBP2, PTGES3, PTGFR, PTPN11, PYM1, QKI, R3HDM2, RAB11FIP4, RAB1B, RAB29, RAD23A, RAD9B, RALGDS, RAPGEFL1, RARA, RASSF1, RBBP4, RBFA, RBKS, RBM4B, RBM5, RBM6, RBMS2, RBX1, RCCD1, RDH5, RELA, RFC1, RFPL2, RFT1, RGS17, RHOF, RHOT1, RIN1, RINT1, RNASEH2A, RNASEH2C, RNF111, RNF123, RNF185, RNF19B, RPL37A, RPL41, RPL9, RPRD2, RPRML, RPS6KA4, RRAS2, RRM2B, RTBDN, RTCB, RTN4, RUNDC3A, RWDD1, S100PBP, SAAL1, SCD, SCGB1A1, SCGB1D4, SCIN, SCRN1, SCRN2, SCYL1, SEC11A, SEC14L3, SEC14L6, SEC31B, SELENOM, SEMA3F, SEMA3G, SEMA6C, SEPTIN1, SERGEF, SETD1B, SEZ6L2, SF3A1, SF3A2, SF3B2, SF3B4, SFI1, SFMBT1, SGSM3, SH2B3, SH3RF2, SHMT2, SIDT2, SIK3, SIPA1, SIRT4, SIRT6, SLC25A17, SLC25A29, SLC25A39, SLC25A45, SLC28A1, SLC35C1, SLC39A13, SLC39A3, SLC41A1, SLC45A3, SLC4A1, SLC4A1AP, SLC60A1, SLC66A2, SLC8A2, SLFN14, SMARCAL1, SMARCE1, SMC2, SMDT1, SMIM14, SNAP23, SNU13, SNX17, SOX6, SP8, SPATS2L, SPCS1, SPDYC, SPI1, SPINDOC, SPNS1, SPPL3, SPRYD4, SPTBN1, SPTBN2, SRPK2, SRSF9, SSBP1, SSH2, ST13, STAB1, STAC3, STARD9, STAT2, STAT6, STIMATE, STIMATE-MUSTN1, STIP1, STRC, STX10, SUPT7L, SV2A, TAC3, TAF4, TAGLN, TAOK2, TARS2, TBCCD1, TBKBP1, TBX6, TCF12, TCTN1, TDRD1, TEF, TEFM, TENM4, TET2, TEX264, TFB1M, THAP5, THOP1, THRA, THSD7A, TIAM2, TIMELESS, TIMP4, TIPE2, TJP3, TLCD3B, TLE6, TMEM101, TMEM106B, TMEM116, TMEM151A, TMEM178B, TMEM179B, TMEM184A, TMEM219, TMEM223, TMEM258, TMEM40, TMEM54, TMEM62, TMIGD1, TMUB2, TNNC1, TOB2, TOP2A, TOP6BL, TP53INP2, TPH1, TRANK1, TRIAP1, TRMT112, TRPC4AP, TRPT1, TRPV4, TSEN2, TSFM, TSHZ2, TSLIG1, TSPAN31, TSPYL1, TSPYL4, TTBK2, TUBGCP4, TUSC2, TWF2, TWIST1, TXNL4A, UBA7, UBC, UBE2E3, UBE2K, UBR1, UBTF, UBXN1, UGDH, UNC119B, UQCC1, UQCC3, UQCC5, USP33, USP38, VEGFB, VGLL4, VIPR1, VPS29, VPS37A, VPS45, VWA5B2, VWCE, WDR19, WDR5, WDR73, WDR82, WEE2, WIPF3, WNT3, WNT9B, XPNPEP3, XRCC6, YARS1, YIF1A, YIPF5, YJU2B, YPEL3, YWHAH, YWHAZ, YY1, ZBTB39, ZBTB8A, ZBTB8B, ZC3H10, ZCCHC24, ZDHHC2, ZFAND2A, ZFAND5, ZFP64, ZFPM2, ZG16, ZNF136, ZNF23, ZNF280D, ZNF362, ZNF408, ZNF512, ZNF554, ZNF555, ZNF556, ZNF57, ZNF592, ZNF664, ZNF706, ZNF77, ZNF771, ZNHIT2, ZNRD2, ZPR1, ZSCAN2, ZZZ3

Column: 12944_2025_2797_MOESM2_ESM.xlsx-Table_S27-Unnamed_1
Genes (923): A3GALT2, ABCB5, ABCC5, ABCF3, ABHD14B, ABHD15, ABLIM1, ACACA, ACAD10, ACKR5, ACO2, ACP2, ACSS2, ADAM10, ADAMTSL3, ADAMTSL4, ADAP1, ADCK2, ADCY2, AGAP2, AGK, AHCY, AHSG, AK2, AK5, AKAP13, ALAS1, ALDH1A1, ALDH2, ALDOA, ALG3, ALPK3, AMBRA1, AMT, ANKRD13B, ANKRD24, ANKRD6, ANP32E, ANXA1, AP2B1, AP2M1, AP5B1, APEH, APH1A, APOA1, APOA4, APOA5, APOB, APOC3, APOF, ARFGAP2, ARHGAP1, ARHGAP9, ARID1B, ARL2, ARL5C, ARNT, ARPC3, ASB16, ASPHD1, ATAD5, ATCAY, ATF4, ATG13, ATG7, ATL3, ATOX1, ATP23, ATP2A1, ATP5F1B, ATP6V0A2, ATP6V1C1, ATXN2L, AVIL, AZIN1, B3GAT3, BABAM2, BACH2, BAD, BANF1, BAP1, BAZ2A, BEST1, BICRA, BLMH, BLOC1S1, BLOC1S2, BMAL1, BNC2, BOLA2, BRAF, BRD3, BRMS1, BSDC1, BUD13, C12orf43, C12orf76, C17orf67, C17orf78, C1QTNF4, C1orf105, C1orf54, C1orf56, C2orf80, C3orf18, CA14, CABLES2, CABP1, CACNA2D2, CADM2, CADPS, CALCB, CALHM6, CAMKK2, CAND2, CAPN1, CASC3, CASTOR1, CATSPER1, CATSPERZ, CCDC134, CCDC186, CCDC43, CCDC63, CCDC85B, CCDC88B, CCDC92, CCL14, CCL15, CCL16, CCL3, CCL3L1, CCL3L3, CCL4L1, CCL4L2, CCNB2, CCNDBP1, CCNYL1, CCR7, CDAN1, CDC27, CDC42BPG, CDC42SE1, CDC6, CDCA7L, CDIPT, CDK12, CENPM, CFAP90, CFL1, CHLSN, CHMP4B, CHRM4, CHRNA9, CHST12, CHUK, CIART, CKMT1A, CLCN2, CLDN20, CLHC1, CMTR2, CNIH2, CNP, CNPY2, COL10A1, COPB1, COPRS, COQ5, CORO1A, CORO6, COX15, COX19, COX6A1, COXFA4L2, CPD, CPNE1, CPS1, CREB1, CREB3L1, CRLF3, CRY2, CS, CSDC2, CSF3, CSKMT, CSMD1, CSNK1G2, CSTPP1, CTDP1, CTSF, CTSK, CTSS, CTSW, CWF19L1, CYP2R1, CYP46A1, DAGLA, DAND5, DCDC2B, DCTN2, DCTPP1, DDB2, DDIT3, DDX52, DDX55, DEGS2, DENND11, DEPDC5, DESI1, DGKA, DGKE, DGKG, DGKZ, DHODH, DHRS11, DHX34, DIRAS1, DNAAF5, DNAH1, DNAJB11, DNAJB4, DNAJB7, DNAJB9, DNAJC4, DNASE2, DNM3, DOCK2, DRAP1, DRG1, DSE, DTNBP1, DUSP14, DUSP18, DVL3, DYNLL1, DYTN, ECE2, ECM1, EDEM2, EEF1A2, EEF1AKMT3, EEF1G, EFCAB13, EFCAB5, EFEMP2, EHD4, EIF2B5, EIF2S2, EIF4A2, EIF4ENIF1, EIF4G1, EIF6, ELL, EML1, EML3, EML6, EPM2AIP1, ERBB2, ERLIN1, ESRRA, ESYT1, ETV5, EVI2A, EVI2B, EXOC1, F2, FADS1, FADS2, FADS3, FAM131A, FAM171A2, FAM180B, FAM216A, FAM229A, FAM89B, FASTKD3, FAU, FBRS, FBXO7, FCGR1A, FEN1, FERMT3, FES, FHIP2A, FHOD3, FIBP, FKBP10, FKBP14, FKBP2, FNDC5, FOSL1, FOSL2, FRMD8, FTH1, FTL, FURIN, G6PC3, GABPB2, GADD45GIP1, GAL3ST3, GAREM1, GAST, GATC, GBGT1, GCDH, GCOM1, GDF15, GDPD3, GET4, GGNBP2, GGT7, GIT1, GIT2, GJD3, GLI1, GLS2, GLT8D1, GLTP, GLYCTK, GMPPB, GNAI2, GNG7, GNL3, GOLGA4, GOLGA6L4, GOLPH3L, GOSR1, GPATCH8, GPER1, GPHA2, GPN1, GPN3, GPR137, GPR146, GRN, GSDMA, GSDMB, GSS, H2AC18, H2AC19, H2BC18, H3C13, H3C14, H3C15, H4C15, HARBI1, HAUS2, HDDC3, HEMK1, HIF1AN, HIGD1B, HIRIP3, HLF, HMG20B, HNF1A, HOOK2, HOXB2, HP, HPCA, HROB, HSBP1L1, HSD17B6, HVCN1, HYAL1, HYAL2, HYAL3, IER2, IFI30, IFRD2, IGFBP2, IKZF3, IL23A, INAFM1, INCENP, INHBC, INHBE, INKA1, INO80E, INPP4B, INPP5J, INSC, INSYN1, IPCEF1, IQCC, IQCF1, ITCH, ITGA4, ITGA7, ITGA9, ITGB3, ITIH1, ITIH3, ITIH4, JSRP1, KAT5, KAZALD1, KBTBD4, KCNC1, KCNG2, KCNK4, KCNK7, KCTD13, KCTD16, KHK, KIF22, KIT, KLC2, KLF10, KLHL5, KMT2E, KPNA6, KPNB1, KPTN, KRTCAP3, L3MBTL2, LAMA5, LANCL1, LARS1, LCMT2, LDAH, LIAS, LIMK2, LRFN4, LRMDA, LRP1, LRRC10B, LRRC25, LRRC46, LRRC57, LRRFIP2, LSM7, LSMEM2, LYSMD1, LYZL4, LZTS2, MACROD1, MADD, MAN2A2, MAN2B1, MANF, MAP1LC3A, MAP3K11, MAPDA, MAPK3, MAPKAPK3, MAPKAPK5, MAST1, MAZ, MBD6, MCCC1, MCHR1, MCL1, MDK, MDN1, MED24, MEI1, MEOX1, METTL1, METTL13, METTL21A, MEX3D, MFSD12, MICALL2, MIEF1, MIEN1, MIGA1, MINDY1, MINDY2, MIP, MKRN2OS, MLEC, MLH1, MMP24, MNS1, MON1A, MORC2, MORN3, MPP2, MRM1, MRPL10, MRPL33, MRPL49, MRPS21, MRPS33, MSL1, MST1, MST1R, MTA2, MTFP1, MTIF2, MTMR11, MTRF1L, MTRFR, MTRR, MTURN, MTUS1, MUS81, MUSTN1, MVP, MYH7B, MYL4, MYL6, MYL6B, MYO19, MYO1A, MYOD1, MYRF, MYZAP, NAB2, NACA, NAGA, NAPA, NCOA6, NCOR2, NDUFA6, NDUFB2, NDUFB8, NEK4, NEMP1, NEO1, NEXN, NFAM1, NFIB, NFIX, NHSL3, NICN1, NISCH, NMB, NOP53, NPEPPS, NPIPB11, NR1D1, NR1H3, NRBP1, NRCAM, NSRP1, NT5DC1, NT5DC2, NUCB2, NUCKS1, NUDT22, NUPR1, NXPH4, OASL, OAZ1, ORMDL3, OS9, OSBP2, OSBPL2, OTUD7B, P2RX4, P2RX7, P3H4, PA2G4, PACRG, PACS1, PACSIN3, PAFAH1B2, PAGR1, PARL, PATZ1, PBRM1, PCLO, PDE3B, PDE8A, PDGFA, PDS5A, PDZD7, PELI3, PEX12, PGA5, PGAP3, PGPEP1, PHC2, PHETA1, PHETA2, PHF21A, PHF5A, PHF7, PHLPP2, PI4KB, PIGC, PIGK, PIGU, PIGW, PIK3C2A, PIK3IP1, PIP4K2C, PIP5K1C, PISD, PKD2L1, PLA2G3, PLCB3, PLEKHA8, PLEKHJ1, PLEKHM3, PLEKHO1, PM20D1, PMM1, PNPLA8, PNPO, POC1A, POLA2, POLR2H, POLR2M, POLR3H, POP5, PPARG, PPDPF, PPIF, PPIL3, PPM1G, PPM1M, PPP1CB, PPP1CC, PPP1R14B, PPP4C, PPTC7, PRDX5, PRIM1, PRKN, PROCR, PRR14, PRR14L, PRR15, PRR15L, PRRT2, PRUNE1, PSMA1, PSMD2, PSMD3, PTBP2, PTGES3, PTGFR, PTPN11, PYM1, QKI, R3HDM2, RAB11FIP4, RAB1B, RAB29, RAD23A, RAD9B, RALGDS, RAPGEFL1, RARA, RASSF1, RBBP4, RBFA, RBKS, RBM15B, RBM4B, RBM5, RBM6, RBMS2, RBX1, RCCD1, RDH5, RDM1, RELA, RFC1, RFLNA, RFPL2, RFT1, RGS17, RHOF, RHOT1, RIN1, RINT1, RNASEH2A, RNASEH2C, RNF111, RNF123, RNF185, RNF19B, RPL37A, RPL41, RPL9, RPRD2, RPRML, RPS6KA4, RRAS2, RRM2B, RTBDN, RTCB, RTN4, RUNDC3A, RWDD1, S100PBP, SAAL1, SCD, SCGB1A1, SCGB1D4, SCIN, SCNM1, SCRN1, SCRN2, SCYL1, SEC11A, SEC14L3, SEC14L6, SEC31B, SELENOM, SEMA3F, SEMA3G, SEMA6C, SEPTIN1, SERGEF, SETD1B, SEZ6L2, SF3A1, SF3A2, SF3B2, SF3B4, SFI1, SFMBT1, SGSM3, SH2B3, SH3RF2, SHMT2, SIDT2, SIK3, SIPA1, SIRT4, SIRT6, SLC25A17, SLC25A29, SLC25A39, SLC25A45, SLC28A1, SLC35C1, SLC39A13, SLC39A3, SLC41A1, SLC45A3, SLC4A1, SLC4A1AP, SLC60A1, SLC66A2, SLC8A2, SLFN14, SMARCAL1, SMARCE1, SMC2, SMDT1, SMIM14, SNAP23, SNU13, SNX17, SOX6, SP8, SPATS2L, SPCS1, SPDYC, SPI1, SPINDOC, SPMAP1, SPNS1, SPPL3, SPRYD4, SPTBN1, SPTBN2, SRGAP2, SRPK2, SRSF9, SSBP1, SSH2, ST13, STAB1, STAC3, STARD9, STAT2, STAT6, STIMATE, STIMATE-MUSTN1, STIP1, STRC, STX10, SUPT7L, SV2A, SYNRG, TAC3, TADA2A, TAF4, TAGLN, TAOK2, TARS2, TBCCD1, TBKBP1, TBX6, TCF12, TCTN1, TDRD1, TEF, TEFM, TENM4, TET2, TEX264, TFB1M, THAP5, THOP1, THRA, THSD7A, TIAM2, TIMELESS, TIMP4, TIPE2, TJP3, TLCD3B, TLE6, TMEM101, TMEM106B, TMEM116, TMEM151A, TMEM178B, TMEM179B, TMEM184A, TMEM219, TMEM223, TMEM258, TMEM40, TMEM54, TMEM62, TMIGD1, TMUB2, TNNC1, TOB2, TOP2A, TOP6BL, TP53INP2, TPH1, TRANK1, TRIAP1, TRMT112, TRPC4AP, TRPT1, TRPV4, TSEN2, TSFM, TSHZ2, TSLIG1, TSPAN31, TSPYL1, TSPYL4, TTBK2, TUBGCP4, TUSC2, TWF2, TWIST1, TXNL4A, UBA7, UBC, UBE2E3, UBE2K, UBR1, UBTF, UBXN1, UGDH, UNC119B, UQCC1, UQCC3, UQCC5, USP33, USP38, VEGFB, VGLL4, VIPR1, VPS29, VPS37A, VPS45, VWA5B2, VWCE, WDR19, WDR5, WDR73, WDR82, WEE2, WIPF3, WNT3, WNT9B, XPNPEP3, XRCC6, YARS1, YIF1A, YIPF5, YJU2B, YPEL3, YWHAH, YWHAZ, YY1, ZBTB39, ZBTB8A, ZBTB8B, ZC3H10, ZCCHC24, ZDHHC2, ZFAND2A, ZFAND5, ZFP64, ZFPM2, ZG16, ZNF136, ZNF23, ZNF280D, ZNF362, ZNF408, ZNF512, ZNF554, ZNF555, ZNF556, ZNF57, ZNF592, ZNF664, ZNF706, ZNF77, ZNF771, ZNHIT2, ZNHIT3, ZNRD2, ZPR1, ZSCAN2, ZZZ3

Column: 12944_2025_2797_MOESM2_ESM.xlsx-Table_S27-Unnamed_8
Genes (923): A3GALT2, ABCB5, ABCC5, ABCF3, ABHD14B, ABHD15, ABLIM1, ACACA, ACAD10, ACKR5, ACO2, ACP2, ACSS2, ADAM10, ADAMTSL3, ADAMTSL4, ADAP1, ADCK2, ADCY2, AGAP2, AGK, AHCY, AHSG, AK2, AK5, AKAP13, ALAS1, ALDH1A1, ALDH2, ALDOA, ALG3, ALPK3, AMBRA1, AMT, ANKRD13B, ANKRD24, ANKRD6, ANP32E, ANXA1, AP2B1, AP2M1, AP5B1, APEH, APH1A, APOA1, APOA4, APOA5, APOB, APOC3, APOF, ARFGAP2, ARHGAP1, ARHGAP9, ARID1B, ARL2, ARL5C, ARNT, ARPC3, ASB16, ASPHD1, ATAD5, ATCAY, ATF4, ATG13, ATG7, ATL3, ATOX1, ATP23, ATP2A1, ATP5F1B, ATP6V0A2, ATP6V1C1, ATXN2L, AVIL, AZIN1, B3GAT3, BABAM2, BACH2, BAD, BANF1, BAP1, BAZ2A, BEST1, BICRA, BLMH, BLOC1S1, BLOC1S2, BMAL1, BNC2, BOLA2, BRAF, BRD3, BRMS1, BSDC1, BUD13, C12orf43, C12orf76, C17orf67, C17orf78, C1QTNF4, C1orf105, C1orf54, C1orf56, C2orf80, C3orf18, CA14, CABLES2, CABP1, CACNA2D2, CADM2, CADPS, CALCB, CALHM6, CAMKK2, CAND2, CAPN1, CASC3, CASTOR1, CATSPER1, CATSPERZ, CCDC134, CCDC186, CCDC43, CCDC63, CCDC85B, CCDC88B, CCDC92, CCL14, CCL15, CCL16, CCL3, CCL3L1, CCL3L3, CCL4L1, CCL4L2, CCNB2, CCNDBP1, CCNYL1, CCR7, CDAN1, CDC27, CDC42BPG, CDC42SE1, CDC6, CDCA7L, CDIPT, CDK12, CENPM, CFAP90, CFL1, CHLSN, CHMP4B, CHRM4, CHRNA9, CHST12, CHUK, CIART, CKMT1A, CLCN2, CLDN20, CLHC1, CMTR2, CNIH2, CNP, CNPY2, COL10A1, COPB1, COPRS, COQ5, CORO1A, CORO6, COX15, COX19, COX6A1, COXFA4L2, CPD, CPNE1, CPS1, CREB1, CREB3L1, CRLF3, CRY2, CS, CSDC2, CSF3, CSKMT, CSMD1, CSNK1G2, CSTPP1, CTDP1, CTSF, CTSK, CTSS, CTSW, CWF19L1, CYP2R1, CYP46A1, DAGLA, DAND5, DCDC2B, DCTN2, DCTPP1, DDB2, DDIT3, DDX52, DDX55, DEGS2, DENND11, DEPDC5, DESI1, DGKA, DGKE, DGKG, DGKZ, DHODH, DHRS11, DHX34, DIRAS1, DNAAF5, DNAH1, DNAJB11, DNAJB4, DNAJB7, DNAJB9, DNAJC4, DNASE2, DNM3, DOCK2, DRAP1, DRG1, DSE, DTNBP1, DUSP14, DUSP18, DVL3, DYNLL1, DYTN, ECE2, ECM1, EDEM2, EEF1A2, EEF1AKMT3, EEF1G, EFCAB13, EFCAB5, EFEMP2, EHD4, EIF2B5, EIF2S2, EIF4A2, EIF4ENIF1, EIF4G1, EIF6, ELL, EML1, EML3, EML6, EPM2AIP1, ERBB2, ERLIN1, ESRRA, ESYT1, ETV5, EVI2A, EVI2B, EXOC1, F2, FADS1, FADS2, FADS3, FAM131A, FAM171A2, FAM180B, FAM216A, FAM229A, FAM89B, FASTKD3, FAU, FBRS, FBXO7, FCGR1A, FEN1, FERMT3, FES, FHIP2A, FHOD3, FIBP, FKBP10, FKBP14, FKBP2, FNDC3A, FNDC5, FOSL1, FOSL2, FRMD8, FTH1, FTL, FURIN, G6PC3, GABPB2, GADD45GIP1, GAL3ST3, GAREM1, GAST, GATC, GBGT1, GCDH, GCOM1, GDF15, GDPD3, GET4, GGNBP2, GGT7, GIT1, GIT2, GJD3, GLI1, GLS2, GLT8D1, GLTP, GLYCTK, GMPPB, GNAI2, GNG7, GNL3, GOLGA4, GOLGA6L4, GOLPH3L, GOSR1, GPATCH8, GPER1, GPHA2, GPN1, GPN3, GPR137, GPR146, GRN, GSDMA, GSDMB, GSS, H2AC18, H2AC19, H2BC18, H3C13, H3C14, H3C15, H4C15, HARBI1, HAUS2, HDDC3, HEMK1, HIF1AN, HIGD1B, HIRIP3, HLF, HMG20B, HNF1A, HOOK2, HOXB2, HP, HPCA, HROB, HSBP1L1, HSD17B6, HVCN1, HYAL1, HYAL2, HYAL3, IER2, IFI30, IFRD2, IGFBP2, IKZF3, IL23A, INAFM1, INCENP, INHBC, INHBE, INKA1, INO80E, INPP4B, INPP5J, INSC, INSYN1, IPCEF1, IQCC, IQCF1, ITCH, ITGA4, ITGA7, ITGA9, ITGB3, ITIH1, ITIH3, ITIH4, JSRP1, KAT5, KAZALD1, KBTBD4, KCNC1, KCNG2, KCNK4, KCNK7, KCTD13, KCTD16, KHK, KIF22, KIT, KLC2, KLF10, KLHL5, KMT2E, KPNA6, KPNB1, KPTN, KRTCAP3, L3MBTL2, LAMA5, LANCL1, LARS1, LCMT2, LDAH, LIAS, LIMK2, LRFN4, LRMDA, LRP1, LRRC10B, LRRC25, LRRC46, LRRC57, LRRFIP2, LSM7, LSMEM2, LYSMD1, LYZL4, LZTS2, MACROD1, MADD, MAN2A2, MAN2B1, MANF, MAP1LC3A, MAP3K11, MAPDA, MAPK3, MAPKAPK3, MAPKAPK5, MAST1, MAZ, MBD6, MCCC1, MCHR1, MCL1, MDK, MDN1, MED24, MEI1, MEOX1, METTL1, METTL13, METTL21A, MEX3D, MFSD12, MICALL2, MIEF1, MIEN1, MIGA1, MINDY1, MINDY2, MIP, MKRN2OS, MLEC, MLH1, MMP24, MNS1, MON1A, MORC2, MORN3, MPP2, MRM1, MRPL10, MRPL33, MRPL49, MRPS21, MRPS33, MSL1, MST1, MST1R, MTA2, MTFP1, MTIF2, MTMR11, MTRF1L, MTRFR, MTRR, MTURN, MTUS1, MUS81, MUSTN1, MVP, MYH7B, MYL4, MYL6, MYL6B, MYO19, MYO1A, MYOD1, MYRF, MYZAP, NAB2, NACA, NAGA, NAPA, NCOA6, NCOR2, NDUFA6, NDUFB2, NDUFB8, NEK4, NEMP1, NEO1, NEXN, NFAM1, NFIB, NFIX, NHSL3, NICN1, NISCH, NMB, NOP53, NPEPPS, NPIPB11, NR1D1, NR1H3, NRBP1, NRCAM, NSRP1, NT5DC1, NT5DC2, NUCB2, NUCKS1, NUDT22, NUPR1, NXPH4, OASL, OAZ1, ORMDL3, OS9, OSBP2, OSBPL2, OTUD7B, P2RX4, P2RX7, P3H4, PA2G4, PACRG, PACS1, PACSIN3, PAFAH1B2, PAGR1, PARL, PATZ1, PBRM1, PCLO, PDE3B, PDE8A, PDGFA, PDS5A, PDZD7, PELI3, PEX12, PGA5, PGAP3, PGPEP1, PHC2, PHETA1, PHETA2, PHF21A, PHF5A, PHF7, PHLPP2, PI4KB, PIGC, PIGK, PIGU, PIGW, PIK3C2A, PIK3IP1, PIP4K2C, PIP5K1C, PISD, PKD2L1, PLA2G3, PLCB3, PLEKHA8, PLEKHJ1, PLEKHM3, PLEKHO1, PM20D1, PMM1, PNPLA8, PNPO, POC1A, POLA2, POLR2H, POLR2M, POLR3H, POP5, PPARG, PPDPF, PPIF, PPIL3, PPM1G, PPM1M, PPP1CB, PPP1CC, PPP1R14B, PPP4C, PPTC7, PRDX5, PRIM1, PRKN, PROCR, PRR14, PRR14L, PRR15, PRR15L, PRRT2, PRUNE1, PSMA1, PSMD2, PSMD3, PTBP2, PTGES3, PTGFR, PTPN11, PYM1, QKI, R3HDM2, RAB11FIP4, RAB1B, RAB29, RAD23A, RAD9B, RALGDS, RAPGEFL1, RARA, RASSF1, RBBP4, RBFA, RBKS, RBM15B, RBM4B, RBM5, RBM6, RBMS2, RBX1, RCCD1, RDH5, RDM1, RELA, RFC1, RFLNA, RFPL2, RFT1, RGS17, RHOF, RHOT1, RIN1, RINT1, RNASEH2A, RNASEH2C, RNF111, RNF123, RNF185, RNF19B, RPL37A, RPL41, RPL9, RPRD2, RPRML, RPS6KA4, RRAS2, RRM2B, RTBDN, RTCB, RTN4, RUNDC3A, RWDD1, S100PBP, SAAL1, SCD, SCGB1A1, SCGB1D4, SCIN, SCNM1, SCRN1, SCRN2, SCYL1, SEC11A, SEC14L3, SEC14L6, SEC31B, SEMA3F, SEMA3G, SEMA6C, SEPTIN1, SERGEF, SETD1B, SEZ6L2, SF3A1, SF3A2, SF3B2, SF3B4, SFI1, SFMBT1, SGSM3, SH2B3, SH3RF2, SHMT2, SIDT2, SIK3, SIPA1, SIRT4, SIRT6, SLC25A17, SLC25A29, SLC25A39, SLC25A45, SLC28A1, SLC35C1, SLC39A13, SLC39A3, SLC41A1, SLC45A3, SLC4A1, SLC4A1AP, SLC60A1, SLC66A2, SLC8A2, SLFN14, SMARCAL1, SMARCE1, SMC2, SMDT1, SMIM14, SNAP23, SNU13, SNX17, SOX6, SP8, SPATS2L, SPCS1, SPDYC, SPI1, SPINDOC, SPMAP1, SPNS1, SPPL3, SPRYD4, SPTBN1, SPTBN2, SRGAP2, SRPK2, SRSF9, SSBP1, SSH2, ST13, STAB1, STAC3, STARD9, STAT2, STAT6, STIMATE, STIMATE-MUSTN1, STIP1, STRC, STX10, SUPT7L, SV2A, SYNRG, TAC3, TADA2A, TAF4, TAGLN, TAOK2, TARS2, TBCCD1, TBKBP1, TBX6, TCF12, TCTN1, TDRD1, TEF, TEFM, TENM4, TET2, TEX264, TFB1M, THAP5, THOP1, THRA, THSD7A, TIAM2, TIMELESS, TIMP4, TIPE2, TJP3, TLCD3B, TLE6, TMEM101, TMEM106B, TMEM116, TMEM151A, TMEM178B, TMEM179B, TMEM184A, TMEM219, TMEM223, TMEM258, TMEM40, TMEM54, TMEM62, TMIGD1, TMUB2, TNNC1, TOB2, TOP2A, TOP6BL, TP53INP2, TPH1, TRANK1, TRIAP1, TRMT112, TRPC4AP, TRPT1, TRPV4, TSEN2, TSFM, TSHZ2, TSLIG1, TSPAN31, TSPYL1, TSPYL4, TTBK2, TUBGCP4, TUSC2, TWF2, TWIST1, TXNL4A, UBA7, UBC, UBE2E3, UBE2K, UBR1, UBTF, UBXN1, UGDH, UNC119B, UQCC1, UQCC3, UQCC5, USP33, USP38, VEGFB, VGLL4, VIPR1, VPS29, VPS37A, VPS45, VWA5B2, VWCE, WDR19, WDR5, WDR73, WDR82, WEE2, WIPF3, WNT3, WNT9B, XPNPEP3, XRCC6, YARS1, YIF1A, YIPF5, YJU2B, YPEL3, YWHAH, YWHAZ, YY1, ZBTB39, ZBTB8A, ZBTB8B, ZC3H10, ZCCHC24, ZDHHC2, ZFAND2A, ZFAND5, ZFP64, ZFPM2, ZG16, ZNF136, ZNF23, ZNF280D, ZNF362, ZNF408, ZNF512, ZNF554, ZNF555, ZNF556, ZNF57, ZNF592, ZNF664, ZNF706, ZNF77, ZNF771, ZNHIT2, ZNHIT3, ZNRD2, ZPR1, ZSCAN2, ZZZ3

Column: 12944_2025_2797_MOESM2_ESM.xlsx-Table_S28-Genes_mapped_to_candidate_SNPs_within_loci_conjunctionally_associated_with_MDD_and_HDL-C
Genes (590): ABCC6, ABCD4, ABHD14B, ACP2, ACYP1, ADARB1, ADAT2, ADGRG6, ADK, AGBL2, AIG1, ALAS1, ALG10B, AMFR, AMN, AMZ2, ANKRD9, AP3M1, AP5B1, APH1B, APLNR, AREL1, ARFGAP2, ARHGAP1, ARHGEF3, ARL2, ARL5C, ARPC3, ARPC5L, ARSG, ARVCF, ASCC3, ASCL1, ASTN2, ATG2A, ATOH8, ATP1B1, AVPR1B, B4GAT1, BAD, BANF1, BAP1, BATF2, BBS1, BBS2, BCAP29, BCL11A, BCL6, BEND4, BEST1, BLOC1S2, BMERB1, BRMS1, BRPF1, BTBD18, C11orf86, C12orf43, C12orf76, C1QTNF4, C2orf68, CAMK1D, CAMKK2, CAND2, CAPN1, CAPN13, CARD19, CASC3, CATSPER1, CATSPERH, CATSPERZ, CBLL1, CCDC117, CCDC188, CCDC63, CCDC66, CCDC73, CCDC85B, CCDC92, CCNH, CCR7, CCS, CD248, CD302, CD40, CD8A, CD8B, CDC123, CDC42BPB, CDC42BPG, CDC42EP2, CDC6, CDCA5, CDH18, CDK12, CELF1, CEP97, CES5A, CETN3, CFL1, CHCHD1, CHEK2, CHMP3, CHUK, CIAO2A, CKB, CLYBL, CMPK1, CMSS1, CNIH2, CNOT12, CNP, COG5, COL6A2, COMT, COMTD1, COQ5, CPN1, CPNE8, CSF3, CTSF, CTSW, CUL3, CWF19L1, DAGLA, DAPK2, DCAF4L1, DCC, DDB2, DDO, DENND1A, DEPDC1B, DGCR6L, DGCR8, DIMT1, DLD, DLST, DNAH1, DNAH10, DNAJC4, DNMBP, DNTTIP1, DOCK9, DPF2, DPP3, DPT, DPY30, DUS4L, DUSP13B, DUSP29, EFEMP2, EHBP1L1, EIF2B1, EIF2B2, EIF3M, EIF4E3, EIF5, ELMO2, ELOVL7, ERBB2, ERC2, ERCC8, ERLIN1, EXT1, FAAH, FADS1, FADS2, FAM120A, FAM120AOS, FAM180B, FAM20A, FAM216A, FAM89B, FARP1, FAU, FBXL17, FBXL22, FCF1, FEN1, FERMT3, FES, FGF1, FIBP, FKBP10, FLRT1, FNBP4, FOLH1, FOS, FOSL1, FOXD2, FOXE3, FOXP1, FRMD8, FUCA2, FURIN, GABRA1, GABRA6, GABRG2, GAL3ST3, GALNT10, GAPVD1, GAST, GFM1, GGCX, GIT2, GJD3, GLT8D1, GLTP, GLYCTK, GNAO1, GNB1L, GNL3, GNLY, GOLGA1, GPN3, GPR22, GPR27, GRIA1, GRIK2, GRK2, GRM8, GSDMA, GSDMB, GTF3C6, GXYLT2, HARBI1, HBP1, HDDC3, HERC1, HIF1AN, HIVEP2, HMHB1, HSCB, HSP90AA1, HSPA5, HTR1A, HVCN1, HYAL2, IKZF3, IMMT, IMPG2, INPP4B, INSL4, IPO11, IRAK2, ISCA2, ITGB2, ITGB6, ITIH1, ITIH3, ITIH4, KAT6B, KBTBD4, KCNC1, KCNK7, KCTD16, KDM2B, KDM3A, KIAA0825, KIF2A, KLHL22, KNCN, KRCC1, KREMEN1, LACTB2, LBH, LHX2, LNP1, LPP, LPXN, LRFN4, LRMDA, LRP4, LRRC55, LRRN3, LTBP2, LTBP3, LXN, LY75, MACROD1, MADD, MAJIN, MAML3, MAN2A2, MAP3K11, MAPKAP1, MARK3, MASP1, MED15, MED19, MED24, MEF2C, MEMO1, MGST2, MIEN1, MKRN2, MLF1, MLH3, MRPL35, MRPL49, MSL1, MTA2, MTCH2, MUS81, MUSTN1, MVB12B, MYBPC3, MYH11, MYRF, NAA15, NCOA2, NCOA5, NDE1, NDUFAF2, NDUFC1, NDUFS3, NEGR1, NEK6, NEK9, NFKBIZ, NINJ1, NIT2, NLRC4, NPAS4, NPC2, NPIPA1, NPIPA5, NR1D1, NR1H3, NR3C1, NR5A1, NR6A1, NT5DC2, NUCKS1, NUDT21, NUDT5, NUP160, NXPE3, NYAP2, OASL, OGFOD1, OLFM4, OLFML2A, OR4A47, ORMDL3, OVOL1, P2RX3, P2RX4, P2RX7, P3H4, PACS1, PACSIN3, PBRM1, PBX3, PC, PCDH8, PCLO, PCNP, PCNX3, PDCD7, PDXDC1, PDZK1IP1, PELI3, PEX3, PGAP3, PGF, PHF2, PHF7, PIK3CG, PIK3R1, PITPNB, PKD2L1, PLCB3, PLGLB1, PM20D1, POFUT2, POLA2, POP5, PPARG, PPM1M, PPP1CC, PPP1R14B, PPP2R5B, PPP6C, PPTC7, PRDX5, PRG2, PRKAR2B, PROK2, PROX2, PRRG4, PSEN1, PSMB7, PSMC3, PSMD3, PSMD9, PTPMT1, PTPRD, PTPRJ, PTTG1IP, PTX3, QSER1, QTMAN, RAB1B, RAB29, RAB3IL1, RAB8B, RABEPK, RAD9B, RAF1, RANBP1, RAPGEFL1, RAPSN, RARA, RARB, RARRES1, RASSF1, RBM14, RBM14-RBM4, RBM4, RBM4B, RBMS1, RCCD1, RCE1, RCOR1, REEP1, RELA, REV3L, RFT1, RGPD1, RHOD, RHOF, RIN1, RMND5A, RNASEH2C, RNF103, RNF103-CHMP3, RNF113B, RNF180, RNF181, RPF2, RPL29, RPL35, RPS6KA4, RPS6KL1, RRN3, RSRC1, RTL10, RTN4R, RTP2, SAAL1, SAMD8, SART1, SCAI, SCOC, SCYL1, SEC61A2, SEMA3G, SENP7, SERGEF, SERPING1, SETD1B, SETD5, SF3B2, SFMBT1, SFT2D2, SGCZ, SHOX2, SIPA1, SLC16A6, SLC19A1, SLC25A45, SLC29A2, SLC30A6, SLC30A9, SLC39A13, SLC41A1, SLC45A3, SLC60A1, SLC60A2, SLC71A2, SLF1, SLX9, SMARCE1, SNX1, SNX21, SNX32, SORCS3, SPAST, SPCS1, SPDYC, SPG21, SPI1, SRGAP3, SSRP1, ST3GAL5, STIL, STIMATE, STK24, SUGT1, SYS1, SYVN1, TAL1, TANGO2, TASOR, TCTN1, TCTN2, TFG, THRA, THUMPD3, TIGD3, TIMM10, TKT, TLR9, TM9SF2, TMED10, TMEM106B, TMEM150A, TMEM151A, TMEM161B, TMEM258, TMEM33, TMEM40, TMEM45A, TMX2, TNNC2, TOMM70, TOP2A, TOP6BL, TPM1, TPRG1, TRAF3, TRAF3IP2, TRAPPC10, TRHDE, TRIM32, TRIP4, TRMT10C, TRMT112, TRMT2A, TRPM2, TRPT1, TRPV4, TSEN2, TTC27, TTC28, TTLL3, TUSC2, TWF2, UCP1, UPF2, UQCC5, USP3, USP38, USP39, VAMP8, VDAC2, VEPH1, VPS29, VPS51, VRK2, VRTN, VTA1, WDR38, WDR82, WFDC3, WIPI1, WT1, XBP1, XCL2, XDH, YIF1A, YIPF4, YIPF5, YLPM1, YPEL5, ZC2HC1C, ZDHHC24, ZDHHC5, ZDHHC8, ZFP91, ZFPL1, ZNF423, ZNF484, ZNF503, ZNF664, ZNF74, ZNHIT2, ZNRD2, ZSWIM6, ZSWIM8
